Paper: PMC10238016
Gene lists read by software from the paper's tables and supplementary files (Rummagene). Names were converted to human gene symbols, whatever the organism studied; row order is not kept.

Column: medi-102-e33917-s001.xls-Targets_finally-Unnamed_4; medi-102-e33917-s002.xls-Sheet0-Unnamed_6
Genes (220): ABAT ABCC1 ACACA ACADM ACHE ACLY ACOX1 ACP3 ADCYAP1 ADH1C ADIPOQ ADRA1A ADRA1B ADRA1D ADRA2A ADRA2B ADRA2C ADRB1 ADRB2 AHR AHSA1 AKR1C1 AKR1C3 AKT1 APOB AR ATP5F1B AUH BAX BCL2 BCL2L1 BIRC5 CACNA1S CASP1 CASP3 CASP7 CASP8 CASP9 CAT CAV1 CCL2 CCNA2 CCNB1 CCND1 CD14 CD40LG CDKN1A CES1 CHEK1 CHEK2 CHRM1 CHRM2 CHRM3 CHRM4 CHRM5 CHRNA2 CHUK CLDN4 CRP CTNNB1 CTRB1 CTSD CXCL10 CXCL11 CXCL2 CXCL8 CYP1A1 CYP1A2 CYP1B1 CYP2B6 CYP3A4 DCAF5 DIO1 DUOX2 E2F1 E2F2 ECE1 EGF EGFR EHHADH EIF6 ELK1 ERBB2 ERBB3 ESR1 ESR2 F3 F7 FASN FN1 FOSL2 G6PD GABRA1 GJA1 GOT1 GRIA2 GSK3B GSR GSTM1 GSTM2 GSTP1 HADHB HAS2 HIF1A HK2 HMGCR HMOX1 HSD3B1 HSD3B2 HSF1 HSPB1 HTR3A ICAM1 IFNG IGF2 IGFBP3 IKBKB IL10 IL1A IL1B IL2 IL4 IL6 INSR IRF1 KCNH2 KDR LBP LDLR LTA4H MAP2 MAP2K4 MAPK1 MAPK10 MAPK14 MAPK3 MAPK8 MCL1 MMP1 MMP10 MMP2 MMP3 MMP9 MPO MT-ND6 MTTP MYC NCF1 NCOA1 NCOA2 NFE2L2 NFKBIA NKX3-1 NOS2 NOS3 NOX1 NOX3 NPEPPS NR1I2 NR1I3 NR3C1 NR3C2 ODC1 OLR1 OPRD1 OPRM1 PCOLCE PDE10A PGR PKIA PLAT PLAU PLB1 PON1 POR PPARA PPARD PPARG PRKCA PRKCB PRKCD PSMD3 PSMG1 PTGER3 PTGS1 PTGS2 PYGM RAF1 RASA1 RASSF1 RB1 RELA RUNX1T1 RUNX2 RXRA RXRB RXRG SCN5A SELE SERPINE1 SLC2A4 SLC6A2 SLC6A3 SLC6A4 SLPI SOAT1 SOAT2 SPP1 SREBF1 STAT1 STAT3 TEP1 THBD TNF TOP1 TOP2A TP53 VCAM1 VEGFA XDH

Column: medi-102-e33917.nxml--Gene_symbol; medi-102-e33917-s004.xls-summary-summary
Caption: the string online data analysis tool. The protein interaction data were imported into Cytoscope 3.9.**1**  Basic information of some key targets of DHJSD against IVDDTNFIL6IL1BVEGFASTAT3PTGS2CASP3EGFRMAPK3IL4AKT1TP53IFNGHIF1AMMP1CTNNB1PPARGIL1AIL2MYCSPP1CATESR1SELECASP1MAPK8CXCL10CXCL2PRKCACXCL11MMP10LBPE2F2SLPIHAS2F7
Genes (36): AKT1 CASP1 CASP3 CAT CTNNB1 CXCL10 CXCL11 CXCL2 E2F2 EGFR ESR1 F7 HAS2 HIF1A IFNG IL1A IL1B IL2 IL4 IL6 LBP MAPK3 MAPK8 MMP1 MMP10 MYC PPARG PRKCA PTGS2 SELE SLPI SPP1 STAT3 TNF TP53 VEGFA

Column: medi-102-e33917-s003.xls-GeneCards-GeneCards
Genes (998): ABCC6 ACAD9 ACAN ACE ACKR3 ACP5 ACTA2 ACTG1 ACTN4 ACVR1 ACVR1B ACVR2A ACVR2B ADA2 ADAM10 ADAM17 ADAM8 ADAMTS1 ADAMTS12 ADAMTS14 ADAMTS3 ADAMTS4 ADAMTS5 ADAMTS6 ADAMTS7 ADAMTSL1 ADAMTSL2 ADGRG6 ADH1B ADIPOQ ADSL AFG3L2 AGER AGTR2 AHCY AKR1A1 AKT1 AKT2 AKT3 ALB ALDH2 ALPL AMBP AMELY ANGPT2 ANGPTL2 ANGPTL4 ANGPTL8 ANKH ANXA5 APEX1 APLN APLNR APOA4 APOE AQP1 AQP2 AQP3 AQP5 ARF4 ARHGAP24 ARL13B ARL8B ARSL ASIC1 ASIC2 ASIC3 ASPN ATF3 ATG5 ATG7 ATP2B1 ATP7A ATXN1 ATXN7 B2M B3GALT6 B3GAT3 B4GALT7 BAX BBC3 BCL2 BCL2L11 BCL9 BCS1L BDNF BGLAP BGN BHLHE40 BID BIRC5 BMP10 BMP2 BMP4 BMP6 BMP7 BMPR1B BMPR2 BPNT2 BRD4 BRD7 BTRC C1QTNF3 CA12 CACNA1A CALB2 CALCA CANT1 CAPN1 CAPN2 CARM1 CASP1 CASP3 CASP8 CASP9 CASR CAST CAT CAV1 CBX4 CCL11 CCL2 CCL20 CCL25 CCL3 CCL4 CCL5 CCN2 CCN5 CCNB1 CCND1 CCR1 CCR5 CCR6 CD24 CD27 CD2AP CD34 CD36 CD4 CD40LG CD44 CD63 CD68 CD74 CD79A CD8A CDC45 CDH1 CDH2 CDH4 CDK8 CDKN1A CDKN1B CDKN2A CEBPB CENPP CERK CHAD CHAF1A CHD4 CHI3L1 CHIT1 CHKA CHPF CHPF2 CHRNA3 CHRNA5 CHST11 CHST14 CHST15 CHST3 CHST6 CHSY1 CHSY3 CILP CKB CLASP1 CLEC11A CLEC12A CLEC3A CLEC3B CLTCL1 CMKLR1 CNMD CNR2 CNTF CNTN2 COG4 COL10A1 COL11A1 COL11A2 COL14A1 COL1A1 COL1A2 COL2A1 COL3A1 COL5A1 COL5A2 COL6A1 COL6A2 COL6A3 COL9A1 COL9A2 COL9A3 COMP COMT COQ2 COQ8A COQ9 CORT COX10 COX15 COX5A CRB2 CREB1 CRELD2 CRKL CRLF1 CRLF3 CRP CS CSF1 CSF1R CSF2 CSGALNACT1 CSGALNACT2 CSMD1 CSPG4 CTSD CTSG CTSK CTSL CUL4A CUL4B CXCL10 CXCL12 CXCL16 CXCL6 CXCL8 CXCL9 CXCR1 CXCR2 CXCR3 CXCR4 CYCS CYP2U1 DACT1 DAP DARS2 DBH DCC DCN DCT DDAH1 DDB1 DDB2 DDIT3 DDIT4 DES DGCR2 DGCR6 DGCR6L DGCR8 DGUOK DNA2 DPP6 DPT DROSHA DSC2 DSPP DUSP1 DVL1 DYM EDN1 EFEMP2 EFNB2 EGF EGFR EGLN3 EGR1 EIF2AK3 EIF3A EIF3B EIF3G ELN ENAM ENG ENPP1 ENTPD1 EP300 EPAS1 EPHA4 ERAP1 ERAP2 ERCC1 ERCC2 ERCC3 ERCC6 ERCC8 ERG ERN1 ERRFI1 ESPN ESR1 ESR2 ESS2 ETFDH EWSR1 EXT1 EXT2 EXTL1 EXTL2 EXTL3 EYS EZH2 F2RL1 FABP1 FADD FAF1 FAH FAM20B FAS FASLG FASN FBLN5 FBN1 FBP2 FBXL4 FEN1 FGF14 FGF18 FGF2 FGF7 FGFR1 FGFR2 FGFR3 FIG4 FKBP5 FLNB FLT1 FMOD FN1 FOS FOXC2 FOXG1 FOXO1 FOXO3 FOXO6 FRS2 FSTL1 FTO FXN FZD4 GAL GALNS GALR2 GAP43 GAS1 GATA4 GCH1 GDF2 GDF5 GDF6 GDI1 GDNF GFAP GGCX GHR GLB1 GNB1L GOLPH3 GORAB GPC1 GPC3 GPC6 GPER1 GPX7 GRN GSC2 GSDMC GSN GSR GSTZ1 GTF2B GTF3A H2AC18 HAPLN1 HBP1 HCLS1 HDAC4 HGD HGF HIC2 HIF1A HIRA HLA-B HLA-DQB1 HLA-DRB1 HMGB1 HMOX1 HOXD10 HOXD13 HP HPD HPSE HPSE2 HRK HS2ST1 HS6ST1 HSF1 HSP90B1 HSPA1A HSPA8 HSPB2 HSPD1 HSPG2 HTRA1 HYAL1 HYAL2 HYAL3 IAPP IBSP ICAM1 IDUA IFNA1 IFNG IGF1 IGF1R IGFBP4 IGFBP5 IGFBP6 IHH IL10 IL11RA IL12A IL12B IL12RB2 IL13 IL13RA2 IL15 IL16 IL17A IL17B IL17RA IL18 IL18R1 IL18RAP IL1A IL1B IL1R1 IL1R2 IL1RAPL2 IL1RN IL2 IL21 IL23A IL23R IL2RA IL33R IL36R IL37 IL38 IL4 IL4R IL5 IL5RA IL6 IL6R IL7 INF2 INTS8 IQANK1 ITGA1 ITGA11 ITGA2 ITGA5 ITGA6 ITGAV ITGB1 ITGBL1 ITLN1 JUN JUND KAT5 KAZALD1 KCNK1 KCNK2 KDM3A KDM5B KIAA1217 KIF21A KLF5 KLK10 KNG1 KRT18 KRT19 KRT4 KRT7 KRT8 KRT86 LACTB LAGE3 LAMA5 LBX1 LEP LEPR LGALS1 LGALS3 LIF LIG1 LMNA LMX1B LRP5 LRRK2 LTA LTBP1 LTBP2 LTBP3 LUM LZTR1 MADD MAF MAG MAN2C1 MAP1LC3A MAP1LC3B MAP2K1 MAP3K3 MAP3K7 MAP3K9 MAPK1 MAPK14 MAPK3 MAPK7 MAPK8 MAT1A MATN1 MATN3 MBD2 MBP MC1R MCAM MCOLN1 MECOM MED15 MEOX1 MET METTL14 METTL3 MFAP2 MFN2 MGAT2 MGME1 MGP MIA2 MIF MKI67 MKX MLXIPL MMP1 MMP10 MMP11 MMP13 MMP14 MMP16 MMP17 MMP19 MMP2 MMP20 MMP26 MMP28 MMP3 MMP7 MMP8 MMP9 MPV17 MRAP MRPL40 MRTFA MSTO1 MSX1 MSX2 MT-ATP6 MT-ATP8 MT-CO1 MT-CO2 MT-CO3 MT-CYB MT-ND1 MT-ND2 MT-ND3 MT-ND4 MT-ND4L MT-ND5 MT-ND6 MTMR7 MTOR MTRFR MUC1 MYC MYD88 MYH10 MYH11 MYH14 MYH3 MYH7 MYH9 MYLK MYOC MYOD1 NAMPT NAP1L1 NCAM1 NDNF NDRG2 NDUFS1 NDUFS4 NDUFV1 NEFL NES NF1 NFAT5 NFE2L2 NFKB1 NFKB2 NGF NGFR NIN NIT2 NLRP12 NLRP3 NLRX1 NOD2 NOG NOS2 NOTCH1 NOTCH2 NOTCH3 NPHS1 NPHS2 NPTX1 NPY NR1H4 NRF1 NRG1 NRP1 NRP2 NT5E NTN1 NTNG1 NTRK1 NTRK2 NUP133 OFD1 OGG1 OGN OLR1 OMD OPA1 OPA3 OPRM1 OSGEP P2RX7 P4HTM PAH PAICS PAPPA PAPSS1 PAPSS2 PARP1 PARS2 PAX1 PCNA PCSK1N PCYT1A PDGFB PDIA4 PDLIM5 PDLIM7 PDSS2 PDX1 PECAM1 PEMT PFKP PHF2 PHF6 PHLPP1 PHOX2A PIEZO1 PIGQ PIK3C2A PIK3CA PINK1 PITRM1 PKD1 PLA2G1B PLA2G2A PLA2G6 PLAU PLCB3 PLCE1 PLOD1 PLS3 PLXNC1 PMVK PNPLA3 PNPT1 POLG POLG2 POLR2A POLR2L POLR3A POM121 PON1 POSTN PPP1CB PRDX2 PRG4 PRKAA2 PRKCE PRKG1 PRKN PRL PRODH PRPF3 PRPF31 PRPF4 PRPF6 PRPF8 PSEN1 PSMB2 PSMB9 PTEN PTGS1 PTGS2 PTH1R PTK2 PTN PTPN11 PTRH2 PXYLP1 QDPR RAB40C RAB7A RAC1 RACK1 RAD51 RANBP1 RANBP2 RAP2C RARRES2 RASSF5 RASSF7 RBMS3 RCAN1 RELA RETN RETREG1 RETSAT RHEB RHOA RHOC RIPK1 RIPPLY2 ROCK1 RPL14 RPL15 RPL8 RPS16 RPS23 RPS3 RPS4Y1 RREB1 RRM2B RUNX1 RUNX2 RYR1 S100A9 S1PR2 SACS SAR1A SCD SCN9A SCO2 SDC4 SDHA SDHAF1 SDHB SDHD SEC23A SEC23B SEMA3A SEMA3C SEMA3D SEPTIN5 SERPINC1 SERPINE2 SESN2 SEZ6L2 SHH SHOC2 SHOX SHOX2 SHROOM3 SIAH1 SIGLEC7 SIRT1 SIRT2 SIRT3 SIRT6 SKP2 SLC10A7 SLC13A1 SLC19A3 SLC20A1 SLC25A1 SLC25A4 SLC26A2 SLC29A3 SLC2A1 SLC2A10 SLC2A3 SLC2A9 SLC35D1 SLC35E3 SLC40A1 SLC5A3 SLC6A4 SLC6A6 SLPI SMAD2 SMAD3 SMAD4 SMAD7 SMAD9 SMARCA1 SMARCA2 SMARCA4 SMARCAL1 SMIM1 SMO SMURF2 SNAP25 SNRNP200 SNU13 SNX3 SOD1 SOD2 SOX10 SOX9 SP1 SP3 SPARC SPG7 SPP1 SQSTM1 SSBP1 SSTR3 ST8SIA5 STAB2 STAT3 STK11 STOX1 SUCLA2 SUCLG1 SULF1 SUMO2 SURF1 SYNPO TAB2 TAC1 TAC3 TAFAZZIN TAT TBX1 TBX10 TBX3 TBX5 TBXT TCEA1 TCEA3 TCEAL2 TCIRG1 TEK TERT TFAM TFAP2A TFG TGDS TGFA TGFB1 TGFB2 TGFB3 TGFBR1 TGFBR2 TGM2 THBD THBS1 THBS2 THBS4 THPO TICAM1 TIGAR TIMP1 TIMP2 TIMP3 TLR2 TLR3 TLR4 TMEM53 TMEM63A TMEM70 TNF TNFAIP3 TNFAIP6 TNFRSF10A TNFRSF10B TNFRSF10D TNFRSF11A TNFRSF11B TNFRSF12A TNFRSF18 TNFRSF1A TNFRSF1B TNFSF10 TNFSF11 TNMD TOE1 TP53 TP53RK TPRKB TRAF2 TRAF6 TRAPPC11 TRAPPC12 TRAPPC2 TRAPPC2L TRAPPC4 TRAPPC6A TRAPPC6B TRAPPC9 TREM2 TRIAP1 TRIB1 TRIM16 TRIM21 TRIP11 TRPA1 TRPC6 TRPM6 TRPS1 TRPV1 TRPV4 TSLP TSSK2 TUG1 TWIST1 TWIST2 TWNK TYMP TYR U2AF1 UBR3 UCHL1 UFD1 USP15 UTY UVSSA VCAM1 VCAN VDR VEGFA VEGFD VIM VIP WDR4 WDR45 WDR62 WDR73 WDR81 WIF1 WNT1 WT1 WTAP WWP2 WWTR1 XAB2 XIAP XPA XPO1 XYLT1 XYLT2 YAP1 YPEL1 ZMPSTE24 ZNF592 ZNF74

Column: medi-102-e33917-s003.xls-DisGeNET-Unnamed_2
Genes (287): ACAN ACTB ADAMTS1 ADAMTS3 ADAMTS4 ADAMTS5 ADAMTS7 ADGRG6 ADH1B AHSA1 AIMP2 AKT1 AMH ANGPT2 ANGPTL8 APOE AQP3 AR ASIC3 ASPN ASPSCR1 ATP7A BAK1 BCL2 BDNF BECN1 BEST1 BGN BMP2 BMP7 BRD4 CA12 CALCA CALCR CASP1 CASP3 CASP9 CAV1 CCL3 CCL4 CCN2 CCN3 CD38 CD74 CDA CDK9 CDKN1B CILP COL11A2 COL1A1 COL2A1 COL3A1 COL9A2 COL9A3 COMT COXFA4L2 CPQ CRK CSF1 CSF1R CSGALNACT1 CSMD1 CTNNB1 CXCL8 DCT DCTN4 DDIT3 DDIT4 DGCR2 DMD E2F4 EDN1 EEF2 EGFR EGLN1 EGLN3 EIF1 EPAS1 EPHB2 ERRFI1 EZH2 FAF1 FAS FASLG FLNB FN1 FOS FOSB FOXC2 FOXO1 FOXO3 FSTL1 FTO GABPA GAP43 GAS1 GDF5 GDF6 GLI1 GORASP1 GPC6 GRAP2 GRB10 GRN GSR GTF2H1 HAPLN1 HGD HIF1A HMGB1 HMOX1 HOXD10 HPSE HTRA1 IAPP ICAM1 IDH1 IDH2 IGF1 IGF1R IGFBP3 IGFBP5 IGFBP6 IL10 IL13 IL16 IL17A IL18RAP IL1A IL1B IL1RN IL21 IL22 IL37 IL6 IQANK1 IVD JAG2 JUN JUNB JUND KHDRBS1 KIAA1217 KLF5 KRT5 KRT8 LAMP2 LDHA LEP LGALS3 LIF LILRB1 LMNA LTF MAP2K6 MAP3K9 MAPK1 MAPK14 MAPK3 MATN3 MC3R MC5R MCAM MGP MMP1 MMP13 MMP14 MMP16 MMP2 MMP3 MMP9 MMRN1 MT-CO2 MTOR MUC1 MYD88 NFAT5 NFE2L2 NFIX NGF NGFR NLRP3 NOS1 NOTCH1 NOTCH2 NPPA NRF1 NUP62 OPA1 P2RX7 PDLIM7 PECAM1 PGP PHLPP1 PIEZO1 PIK3CA PIK3CB PIK3CD PIK3CG PLXNA1 POLDIP2 PON1 POSTN PPARG PPARGC1A PPM1D PRKN PRL PTEN PTGS2 PTH PTH1R RAB7A RAB7B RANBP2 RASSF7 RELA RETN RHOBTB2 RIPK1 RNF19A RPL10 RPS23 RREB1 SERPINE2 SESN3 SETD2 SHOX SHOX2 SIM2 SIRT1 SIRT2 SIRT3 SIRT6 SLC25A12 SMAD1 SMAD3 SMURF2 SOD2 SOST SOX9 SPARC SPG7 SPP1 SQSTM1 SRGN SRR STAT3 SULF1 SUMO2 SYT1 TAC1 TBPL1 TCF7L2 TFAP2A TFEB TGFB1 THBS2 TIGAR TIMP1 TIMP3 TLR2 TLR4 TNF TNFAIP6 TNFRSF11A TNFRSF11B TNFSF10 TP63 TRPC3 TRPC6 TRPV4 TSHZ3 TUG1 TXNIP TYRP1 VDR VEGFA VMA21 WNK1 WNT11 WNT5A XIAP XYLT1 YAP1 YWHAB YWHAZ

Column: medi-102-e33917-s004.xls-Conmmon-Conmmon
Genes (208): ABAT ABCC1 ACACA ACADM ACHE ACLY ACOX1 ACP3 ADCYAP1 ADH1C ADIPOQ ADRA1B ADRA1D ADRA2A ADRA2B ADRA2C ADRB1 ADRB2 AHR AHSA1 AKR1C1 AKR1C3 AKT1 APOB AR ATP5F1B AUH BAX BCL2 BCL2L1 BIRC5 CACNA1S CASP1 CASP3 CASP7 CASP8 CASP9 CAT CAV1 CCL2 CCNA2 CCNB1 CCND1 CD14 CD40LG CDKN1A CES1 CHEK1 CHEK2 CHRM1 CHRM2 CHRM3 CHRM4 CHRM5 CHRNA2 CHUK CLDN4 CRP CTNNB1 CTRB1 CTSD CXCL10 CXCL11 CXCL2 CXCL8 CYP1A1 CYP1A2 CYP1B1 CYP2B6 CYP3A4 DIO1 E2F1 E2F2 ECE1 EGF EGFR EHHADH EIF6 ELK1 ERBB2 ERBB3 ESR1 ESR2 F3 F7 FASN FN1 FOSL2 G6PD GABRA1 GJA1 GOT1 GSK3B GSR GSTM1 GSTM2 GSTP1 HADHB HAS2 HIF1A HK2 HMGCR HMOX1 HSD3B1 HSF1 HSPB1 HTR3A ICAM1 IFNG IGF2 IGFBP3 IKBKB IL10 IL1A IL1B IL2 IL4 IL6 INSR IRF1 KCNH2 KDR LBP LDLR LTA4H MAP2 MAPK1 MAPK10 MAPK14 MAPK3 MAPK8 MCL1 MMP1 MMP10 MMP2 MMP3 MMP9 MPO MT-ND6 MTTP MYC NCF1 NCOA1 NCOA2 NFE2L2 NFKBIA NKX3-1 NOS2 NOS3 NOX1 NOX3 NPEPPS NR1I2 NR1I3 NR3C1 NR3C2 ODC1 OLR1 OPRD1 OPRM1 PCOLCE PDE10A PGR PLAT PLAU PON1 POR PPARA PPARD PPARG PRKCA PRKCB PRKCD PSMG1 PTGER3 PTGS1 PTGS2 PYGM RAF1 RASA1 RASSF1 RB1 RELA RUNX1T1 RUNX2 RXRA RXRG SCN5A SELE SERPINE1 SLC2A4 SLC6A2 SLC6A3 SLC6A4 SLPI SOAT1 SPP1 SREBF1 STAT1 STAT3 THBD TNF TOP1 TOP2A TP53 VCAM1 VEGFA XDH

Column: medi-102-e33917-s004.xls-MCC-MCC; medi-102-e33917-s004.xls-DMNC-DMNC
Genes (10): CASP1 CXCL10 CXCL2 IFNG IL1A IL2 IL4 MMP1 SELE SPP1

Column: medi-102-e33917-s004.xls-MNC-MNC; medi-102-e33917-s004.xls-Degree-Degree
Genes (10): AKT1 CASP3 IL1B IL6 MAPK3 MYC STAT3 TNF TP53 VEGFA

Column: medi-102-e33917-s004.xls-EPC-EPC
Genes (10): AKT1 CASP3 CTNNB1 HIF1A IL6 MAPK3 STAT3 TNF TP53 VEGFA

Column: medi-102-e33917-s004.xls-BottleNeck-BottleNeck; medi-102-e33917-s004.xls-EcCentricity-EcCentricity
Genes (10): AKT1 CTNNB1 ESR1 IL6 MAPK8 MYC PRKCA PTGS2 TNF VEGFA

Column: medi-102-e33917-s004.xls-Closeness-Closeness
Genes (10): AKT1 CASP3 CTNNB1 IL1B IL6 MAPK3 MYC TNF TP53 VEGFA

Column: medi-102-e33917-s004.xls-Radiality-Radiality
Genes (10): AKT1 CASP3 CTNNB1 EGFR IL1B IL6 MAPK3 TNF TP53 VEGFA

Column: medi-102-e33917-s004.xls-Betweenness-Betweenness
Genes (10): AKT1 CAT CTNNB1 EGFR ESR1 IL6 MYC PPARG TNF TP53

Column: medi-102-e33917-s004.xls-Stress-Stress
Genes (10): AKT1 CAT CTNNB1 ESR1 IL1B IL6 MYC PRKCA TNF TP53

Column: medi-102-e33917-s004.xls-ClusteringCoefficient-ClusteringCoefficient
Genes (10): ADH1C CXCL11 CXCL2 E2F2 F7 HAS2 LBP MMP10 PCOLCE SLPI
